Gene lists read by software from the paper's tables and supplementary files (Rummagene). Names were converted to human gene symbols, whatever the organism studied; row order is not kept.

Genes (21): FLT3, FOLH1, CD4, BSG, PSCA, CD7, CD274, EGFR, ROBO1, ERBB2, TF, IL3RA, WT1, SDC1, TNFRSF17, GPC3, CD276, CD38, CD33, CD5, CD19
Column: cells-10-03390.nxml--Tumor_Antigen
Caption: promising activities in preclinical studies, and several of these have progressed into clinical trials (**Table 1**)  Overview of the most common tumor-associated antigens (TAAs) targeted by CAR NK cells in preclinical and clinical studies (the references refer to the most recent published study for each TAA). Abbreviations: CB, cord blood; PB, peripheral blood; iC9, inducible caspase 9; TF, tissue factorCD19EGFRHER2EpCAMGD2MesothelinCD33CD123CS1CD7PSMAROBO1BCMACD20PSCAGPA7NKG2DLGPC3FR αCD276CD135CD5PDL1TFCD38CEACD147WT-1CD4c-METCD138CD3

Paper: PMC8699535
